Paper: PMC4992821
Source: Rummagene, which extracts columns of genes from supplementary tables. Genes are given as human symbols even where the study used another organism, and not in the table's order.

Column: srep31826-s1.xls-Supplementary_Table_S3-Unnamed_12
Caption: Supplementary Information
Genes (612): ABCC1, ABCC2, ABHD17A, ABHD5, ACACB, ACTN1, ADA2, ADAM19, ADCY3, ADGRA3, ADGRD1, AFAP1, AFF3, AGAP1, AGK, AGXT, AIP, ALK, ALOX15, ALPK3, AMFR, AMIGO2, AMN, AMZ1, ANKLE2, ANKRD16, ANO6, AP1M1, AP5Z1, APMAP, APOBEC3F, ARC, ARHGAP8, ARHGEF10L, ARHGEF16, ARPC1A, ARPC1B, ARRB1, ASAP2, ATG4B, ATIC, ATOH8, ATP10A, ATP11A, ATP13A1, ATP2B2, ATP2C2, ATP6V0A2, ATP8B3, ATP9B, ATXN10, B3GLCT, B4GALT4, BAIAP2, BARHL1, BCAS3, BCL11A, BCL2L14, BCL7A, BDH1, BEND7, BIRC6, BMP4, BPNT2, BRD1, BTBD6, BUB3, C17orf107, C19orf12, C6orf132, CA2, CABP7, CACNA1A, CACNA1B, CACNA1C, CALCA, CALM1, CALML3, CAMKK2, CAMSAP3, CAMTA1, CAPN13, CAPN2, CARD14, CARD9, CARMIL3, CARS2, CASZ1, CBR4, CCDC136, CCDC24, CCDC33, CCDC60, CCND3, CCNE1, CCR4, CCR6, CD226, CD81, CDCA7, CDH24, CDH9, CDKN1C, CEACAM6, CEACAM7, CELF4, CENPA, CES3, CFAP157, CFAP161, CGB7, CHLSN, CHMP6, CHPF, CHRM3, CHRM5, CITED4, CLBA1, CLCN4, CLCN5, CLDN34, CLEC16A, CLEC2L, CLIC4, CLMN, CLMP, CLYBL, CMIP, CNNM3, CNNM4, CNOT12, CNOT3, CNRIP1, CNTNAP1, COL26A1, COL27A1, COL6A1, COMP, COPS8, COQ7, CORO6, COTL1, CPSF1, CRB2, CROCC, CTTN, CXorf38, CYP1B1, DAB2IP, DBX1, DDX27, DDX51, DEFB136, DENND3, DGCR8, DGLUCY, DHFR2, DHX30, DLX5, DMBT1, DNAH17, DNAH9, DNAI2, DNAJB6, DNAJC5B, DOCK9, DPP6, DRAP1, DUSP8, ECHDC3, EEPD1, EFCAB10, EFNA4, EGFR, EGLN3, EID3, ELAC2, ELN, EN2, ENPP5, ENTREP2, EPHB3, EPHX3, EPN1, EPS8L3, ERCC2, ERG, ERICH1, ESPN, EVA1B, F7, FABP7, FAM151A, FAM227A, FAM3A, FAM76B, FBXO31, FBXO6, FERMT3, FGFR2, FKBP4, FLRT1, FNIP2, FOXE1, FOXQ1, FRMD1, FUT4, FZD5, GABRD, GADD45B, GALNT17, GAPVD1, GATA3, GATB, GCAT, GDF6, GDI1, GHRHR, GIMAP8, GINS1, GINS2, GLRX3, GMDS, GNA12, GNPNAT1, GOLGA3, GP6, GPER1, GRIN2A, GRTP1, GSE1, GTF3C1, H1-8, HABP4, HDAC4, HDAC6, HDDC3, HDHD5, HIGD1B, HOXA4, HOXA5, HS6ST1, HSP90AA1, HTRA1, ID2, IFI27, IFI30, IFT27, IGSF21, IGSF5, IGSF9B, IL18BP, IL21R, INO80, INPP5A, INSYN2A, IRF8, IRX1, IRX3, IRX4, ITGA10, ITGB4, ITSN2, JUP, KBTBD11, KCNA5, KCNAB2, KCNJ12, KCNK9, KCNQ1, KIAA1671, KIF1C, KIF26B, KLF2, KLHL29, KLRD1, KMT2C, KMT5B, KNDC1, L1TD1, LATS2, LDLR, LDLRAD2, LHPP, LIMA1, LMTK1, LOC124900286, LONP1, LPCAT1, LRIG1, LRP6, LRRK1, LRRTM2, LSS, LTBP2, LYN, LYSMD4, MAP1LC3B, MAP9, MAPK11, MAPK8IP2, MARVELD1, MAST3, MB, MBP, MCF2L, MCFD2, MCM2, MEIS1, MFNG, MGMT, MKLN1, MLNR, MNX1, MORF4L1, MPP3, MPRIP, MRAP, MRPL23, MRPL36, MRPS23, MRPS24, MRTFB, MSI2, MTHFD1L, MTUS2, MX2, MYB, MYBL2, MYH13, MYH14, MYH9, MYO10, MYO16, MYO7B, MYOM2, MYOZ3, NACC2, NAT10, NAT2, NCOR2, NDFIP1, NDUFA13, NELFE, NENF, NFATC2, NFIC, NFKB2, NFRKB, NKD2, NKX2-2, NKX2-4, NKX6-2, NLGN1, NOC4L, NODAL, NOM1, NPS, NR3C2, NRF1, NSG1, NSUN4, NUDC, NUDT14, NUP85, NXPE4, OAT, OLFML2B, OR1D2, OR51V1, ORAI2, OSTM1, OTUD7A, OTX2, PAPOLA, PARP12, PARVG, PATZ1, PAX5, PAX6, PBX1, PCDH1, PCMTD1, PCNT, PCSK6, PDGFRA, PDIA4, PDX1, PFKFB3, PGAP2, PHLDB3, PIGG, PIP5K1C, PITX1, PIWIL1, PLCB1, PLCG2, PLEKHN1, PLPBP, PMP22, POLD3, POU3F1, PPIF, PPIL2, PPM1D, PPM1J, PPP1R26, PPP1R7, PPP2R5A, PPP6R3, PRDM16, PRDM6, PRDX5, PRKD1, PRL, PRMT8, PRR5, PRRC2A, PSD2, PSMB1, PSMG1, PSMG4, PTPN2, PTPRB, PTPRN2, PTTG2, PXDN, RAB11FIP3, RAB28, RAB6C, RALGDS, RBBP8, RBP4, RETREG1, RGMB, RILPL1, RIPK4, RNF113B, RPA1, RPS6KA2, RPS6KA4, RTL1, RTL10, RTN4R, RXRA, S100A6, S100B, SALL3, SASH1, SASH3, SATB2, SCAP, SCARB1, SCGB1C1, SEC14L1, SECISBP2, SELENBP1, SELENOP, SEMA6A, SFMBT2, SHC2, SHISA9, SIK1, SIM2, SIPA1L2, SIX1, SIX6, SLC25A4, SLC39A11, SLC41A3, SLC4A3, SLC5A9, SLC7A14, SLITRK5, SMAD3, SMOC2, SNAI3, SNN, SNORC, SNRK, SNRPA1, SNRPD3, SNX12, SNX9, SOCS3, SOCS6, SORBS1, SOX1, SOX17, SOX2, SOX4, SOX6, SOX9, SPECC1, SPI1, SPMIP5, SPTB, SPTLC3, SRC, SSH3, STARD5, STK35, SULF2, SULT1A2, SULT1B1, SYAP1, SYNE4, SYNM, TACC2, TAF1C, TAF4, TAFA5, TARS1, TBC1D22A, TBL1X, TBL1XR1, TBX1, TBX15, TBX3, TCEA3, TCF20, TCF21, TCF7L2, TCP11, TCTN2, TENT4A, TEP1, TESC, TESMIN, TFAP2B, TFF3, TFPI2, TGFB3, TGFBI, TIFAB, TIMM50, TKTL1, TLN2, TMEM101, TMEM132C, TMEM171, TMEM184B, TMEM204, TMEM45B, TMEM51, TMEM53, TMEM86B, TNFAIP3, TNNT3, TNS3, TRAP1, TRAPPC12, TRAPPC9, TRIM24, TRIM60, TRMU, TRNP1, TRPM1, TRPV1, TRRAP, TSHZ1, TSHZ3, TSNARE1, TSPAN15, TSPAN17, TSPOAP1, TTC1, TTC38, TTLL9, TUBAL3, TUBG1, TUFT1, TXNDC11, UBE3A, ULK1, ULK3, UMPS, USP12, VAMP3, VAV3, VEGFC, WDR11, WDR74, WDR88, WFIKKN2, WRAP73, WT1, XIAP, XXYLT1, YAP1, ZAP70, ZBTB34, ZC3HAV1, ZDHHC14, ZER1, ZFAT, ZFP1, ZFP64, ZIC3, ZMIZ1, ZNF391, ZNF460, ZNF469, ZNF516, ZNF691, ZNF71, ZNF784, ZNF862, ZNFX1, ZNRF2, ZSCAN5C, ZSWIM4

Column: srep31826-s1.xls-Supplementary_Table_S4-Unnamed_12
Caption: Supplementary Information
Genes (579): AAR2, ABCC12, ABTB3, ACOXL, ACSF3, ACTN4, ACTRT2, ACVR2A, ADAMTS16, ADARB2, ADGRA3, AGPAT4, AJAP1, ALG10, ALG10B, ALLC, ALOX15, ALX3, ANGPTL8, APBA2, APCDD1, AQP12A, ARHGEF10L, ARHGEF16, ARHGEF7, ARK2C, ARL11, ARL4C, ARMC12, ARPC1B, ARPC2, ARSD, ASCL2, ASF1B, ASH2L, ASPRV1, ASS1, ATIC, ATP10A, ATP2B3, ATP8B3, B3GNT6, B9D1, BAIAP2L1, BANF2, BCL2L14, BCL7A, BEST2, BHLHE23, BID, BLCAP, BLM, BMERB1, BMS1, BTBD2, C11orf91, C14orf180, C19orf33, C1orf174, C1orf198, C1orf50, C4orf50, C6orf47, C8orf74, C9orf152, CA2, CACNA1C, CACNA2D2, CACNA2D4, CACNG6, CACNG7, CAMTA1, CAPN13, CAPN15, CARHSP1, CARMIL2, CASZ1, CBR3, CBX7, CCBE1, CCDC188, CCKAR, CCND3, CCNE1, CCNI, CCNJL, CCNP, CD300A, CDH13, CDH16, CDH23, CDH8, CDIPT, CDK20, CDK2AP1, CDK5RAP1, CEACAM6, CEBPB, CELSR1, CERS5, CFAP126, CHGA, CHMP6, CHP2, CHRM5, CHST15, CHST3, CHSY1, CIB2, CIBAR2, CLDN4, CLEC16A, CLMN, CLSTN1, CLUH, CLVS1, CMIP, CNBP, CNN3, CNOT3, CNPY1, CNTN2, CNTN6, COA6, COG6, COL15A1, COL20A1, COL6A2, COMP, COQ3, COTL1, COX4I2, CPD, CPT1A, CRB2, CREBRF, CRIP1, CROCC2, CRYBB2, CSF3, CUX2, CXCR5, CYGB, CYP26A1, D2HGDH, DAB2IP, DDX3X, DEGS2, DGAT1, DHX8, DIO3, DMD, DMRT3, DNM2, DPP3, DPP6, DPYSL3, DPYSL5, DRC5, DTNBP1, DTX4, DUS1L, DUSP4, EBF3, ECHDC3, EDN2, EFCAB6, EFHB, EGFR, EHD2, ELAC2, ELF4, ELN, EML1, EML4, EMP3, ENGASE, ENSA, ERAL1, ERMARD, ERRFI1, ETV3, ETV5, EVA1B, EXOC2, FAAH, FAAP20, FADS1, FAM43A, FAM53B, FBXO47, FBXW9, FCHO1, FGD1, FGF20, FGF3, FGFR2, FLNA, FLRT2, FLYWCH2, FMNL1, FOXA2, FOXD2, FOXP1, FSTL5, FXN, GADD45G, GALNT17, GALR1, GAPDH, GATA3, GATB, GFRA1, GFRA2, GHRHR, GJB5, GLDN, GLI2, GNPNAT1, GOLGA7B, GOT2, GPC5, GPR12, GPR153, GPR26, GPRC5A, GPSM1, GRIK5, GRM2, GTPBP1, HAP1, HEXIM2, HMGN2, HNRNPD, HPCAL1, HRH1, HS3ST5, HSPA5, HTRA3, HUS1B, HUWE1, IER5L, IFITM10, IGF2R, IGLL1, IL17D, IL17REL, IL1R2, IL2RA, INAFM1, INCENP, INO80, INPP5A, INSYN2A, IRF4, IRS2, IRX4, IRX5, ISL1, ITGA11, ITPK1, ITPKB, JADE2, JAKMIP1, JUP, KBTBD11, KCNA2, KCNAB2, KCND1, KCNG1, KCNJ12, KCNK3, KCNK9, KCNQ1, KCNT1, KIF11, KIF26A, KIF26B, KLF2, KLHL31, KLK10, KRT80, KRTAP5-2, LAMA1, LAMA5, LAMC3, LANCL2, LARP4B, LAX1, LDLRAD2, LEF1, LEMD1, LGALS2, LINGO1, LMAN1L, LMTK1, LMTK3, LNPK, LRFN2, LRFN3, LRP4, LRRC75A, LRRC8E, LRRTM4, LYPD3, MACROD1, MAL, MAN2A2, MANEAL, MAP3K10, MAPK3, MAPRE3, MARK2, MARVELD1, MATN1, MCFD2, MCRS1, MCU, MDN1, MED24, MEIS3, MGAT1, MIB2, MICAL2, MIS18A, MOB2, MOV10, MPND, MRAP, MRPL38, MSI2, MTHFD1L, MTHFR, MYCN, MYH13, MYH3, MYL9, MYOM2, MYT1L, NALF1, NCKAP5, NCKIPSD, NDST1, NDST2, NDUFC2-KCTD14, NECAB1, NEURL1, NEUROG3, NFASC, NFATC2, NFE2L3, NFIX, NKD2, NKX6-2, NPAS2, NPC1, NPPA, NPPB, NRF1, NSG1, NTSR1, NXT1, OBP2B, OBSCN, OCA2, OPN1LW, ORMDL3, OTUB1, PABPC1, PAEP, PAIP1, PAPLN, PAQR6, PARP11, PARVG, PASK, PAWR, PAX5, PBX3, PCBP3, PCNX4, PCP4, PDCD4, PDCD7, PDE4A, PDE9A, PDGFB, PDGFRL, PDIA6, PDS5A, PFKL, PGA5, PHACTR3, PHF2, PHIP, PIGV, PJA1, PLCB1, PLXND1, PMEPA1, PNMA8B, POMT1, PPP1R14A, PRDX2, PREP, PRMT2IP, PRPF18, PSMA6, PSMC4, PSMG1, PSMG4, PTGR3, PTH1R, PTPN1, RAET1L, RAP1GAP2, RAPGEF1, RBFOX1, RBPJ, RCN2, RFWD3, RHBDL1, RHPN1, RIPOR3, RLBP1, RNASEH1, RNF213, ROR2, RPA4, RPL15, RPS5, RPS6KA2, RPTOR, RSU1, RUNX3, RXRA, S100A2, SAT2, SBK2, SCAND3, SDR42E2, SEC14L1, SEC24A, SEC61A1, SELENBP1, SERPIND1, SF3B1, SH2D4B, SH3PXD2B, SHANK2, SIM2, SKOR2, SLC12A3, SLC12A7, SLC16A14, SLC19A1, SLC1A4, SLC26A6, SLC35E2B, SLC37A1, SLC45A1, SLC5A2, SLC7A5, SLC9A3, SMIM29, SMYD3, SNX9, SOCS1, SOCS2, SOCS6, SORCS2, SOX11, SOX17, SPEF1, SPMIP6, SPNS2, SPON2, SRARP, SREBF1, SRSF12, SSBP3, ST14, ST8SIA1, STK32B, STYK1, SULF2, SUN1, SUSD2, SUSD5, SVIL, TAB1, TAFA5, TBC1D20, TBC1D22A, TBL1X, TCERG1L, TCF15, TCF7L2, TEP1, TEX29, TEX35, TFF3, TFPI2, TGM2, TIAM1, TKTL1, TLE3, TMC5, TMC6, TMCC1, TMEM101, TMEM150B, TMEM17, TMEM53, TMPRSS2, TMPRSS9, TMTC2, TOMM20, TOP2B, TOR4A, TP53I13, TPCN2, TPSG1, TRA2A, TRAF2, TRAF7, TRAPPC12, TRARG1, TRIM24, TRIM71, TRMU, TSNARE1, TSNAXIP1, TSPAN17, TTC1, TTC32, TTC34, TTLL12, TTLL9, TUBB2B, TXN2, TXNDC5, UBALD1, UBE2I, UBFD1, ULK3, UNCX, USP12, UTP11, VSIR, VWA1, VWA5B2, WDR27, WDR45B, WDTC1, WNT9A, WWOX, XPNPEP1, YAE1, YARS2, ZBTB7C, ZCCHC2, ZCCHC4, ZDHHC12, ZDHHC7, ZFP36L2, ZMIZ1, ZNF253, ZNF469, ZNF507, ZNF593, ZNF627, ZNF689, ZNF706, ZNF786, ZNF814, ZNF862, ZSCAN1, ZSCAN22
